Gene lists read by software from the paper's tables and supplementary files (Rummagene). Names were converted to human gene symbols, whatever the organism studied; row order is not kept.

Genes (32): ALB, ALDOA, CHIA, CSN2, CYCS, DMKN, FLG, FLG2, HRNR, KRT1, KRT10, KRT13, KRT14, KRT15, KRT16, KRT17, KRT2, KRT20, KRT27, KRT4, KRT5, KRT6A, KRT6B, KRT7, KRT72, KRT75, KRT77, KRT78, KRT79, KRT80, KRT9, LRG1
Column: pr3c00424_si_003.xlsx-aGFP-bead_Proteins-Unnamed_2
Caption: pr3c00424_si_003.xlsx

Genes (37): ALB, ALDOA, CHIA, CSN2, CYCS, DMKN, FLG, FLG2, HRNR, KRT1, KRT10, KRT13, KRT14, KRT15, KRT16, KRT17, KRT2, KRT20, KRT27, KRT3, KRT33A, KRT36, KRT37, KRT4, KRT5, KRT6A, KRT6B, KRT7, KRT72, KRT75, KRT77, KRT78, KRT79, KRT80, KRT86, KRT9, LRG1
Column: pr3c00424_si_003.xlsx-aGFP-bead_Peptides-Gene_name
Caption: pr3c00424_si_003.xlsx

Genes (36): ALB, C4A, CHIA, CSN1S1, CSN2, CYCS, DMKN, F2, FLG, FLG2, HRNR, KRT1, KRT10, KRT14, KRT15, KRT16, KRT17, KRT2, KRT20, KRT27, KRT4, KRT5, KRT6A, KRT6B, KRT72, KRT74, KRT77, KRT78, KRT79, KRT8, KRT80, KRT9, LRG1, PROS1, TPM2, TUBB1
Column: pr3c00424_si_003.xlsx-Strp-bead_Proteins-Unnamed_2
Caption: pr3c00424_si_003.xlsx

Genes (42): ALB, C4A, CHIA, CSN1S1, CSN2, CYCS, DMKN, F2, FLG, FLG2, HRNR, KRT1, KRT10, KRT14, KRT15, KRT16, KRT17, KRT19, KRT2, KRT20, KRT27, KRT3, KRT36, KRT37, KRT4, KRT5, KRT6A, KRT6B, KRT72, KRT74, KRT75, KRT77, KRT78, KRT79, KRT8, KRT80, KRT86, KRT9, LRG1, PROS1, TPM2, TUBB1
Column: pr3c00424_si_003.xlsx-Strp-bead_Peptides-Gene_name
Caption: pr3c00424_si_003.xlsx

Paper: PMC10563155
